Source: Rummagene, which extracts columns of genes from supplementary tables. Genes are given as human symbols even where the study used another organism, and not in the table's order.

Genes (40): MMP10 LRRC20 NOS3 BFSP1 ERVMER34-1 CDA RDH5 C1QTNF2 IL13RA2 PF4 SERPINF2 REG1A DUOX2 LGR5 FAM3B HYAL3 PRPH FEV REG3A MMP9 PDZK1IP1 AADACL2 ANXA9 NUP62CL FCN3 ASGR1 ROBO3 IL17A CLDN1 SALL4 DUOXA2 MFAP4 LCN2 CCL20 CLSTN2 C7 GREM2 SPNS3 SLC6A20 KLHDC1
Column: DataSheet1.docx-3-Table_S4_Identification_of_48_hub_genes_shared_between_CRC_and_IBD_blue_and_turquoise_modules_from_each_dataset
Caption: Click here for additional data file

Paper: PMC9008839
